Paper: PMC5155157
Gene lists read by software from the paper's tables and supplementary files (Rummagene). Names were converted to human gene symbols, whatever the organism studied; row order is not kept.

Column: ncomms13644-s2.xlsx-g5000_chromosome-Gene_Symbol
Caption: Supplementary Data 1The file is the excel file that contains the information of ChIP-seq analysis and the genes containing motif-1 and motif-2 in their promoters
Genes (63): ACOX1, SUPT5H, POLG, DHRS13, MAGOHB, B9D1, EIF4A3, FAM234B, PNISR, LONP1, DDX50, ZNF300, ZNF562, TFRC, ZNF292, POFUT4, DENND1A, STK35, RLF, MIF, NARF, EIF5A, DDIT4, TRMT1, SCAF11, RRAGA, TPR, BMS1, RNF121, TOMM20, FAHD1, ANKRD37, SOS1, AK2, ASPH, EIF3B, TULP3, RNF181, RNF5, ABT1, EOLA1, STC2, CPOX, SLC35E1, P4HA1, GTF2IRD2B, PTCD1, KDM3A, RAPGEF6, ANAPC5, TMEM101, P4HB, UPRT, EFHC1, MBTD1, TOP3A, NME1, DHX40, DNAJB2, CTDSPL2, FBXO15, KDM4C, POLI

Column: ncomms13644-s2.xlsx-G20000_chromosome-Gene_Symbol
Caption: Supplementary Data 1The file is the excel file that contains the information of ChIP-seq analysis and the genes containing motif-1 and motif-2 in their promoters
Genes (91): RPF2, PDK1, P4HB, GTF2IRD2B, STK35, ANAPC5, RRAGA, FAM53C, DNAJB2, DHRS13, NME1, RNF181, IFT38, POFUT4, CPOX, MAGOHB, ANKRD37, TNFRSF10D, FAM234B, TARDBP, P4HA1, UPRT, ITFG2, TOMM20, ZNF585A, TRIM9, TMEM101, DHX40, RAB21, TRMT1, LDHA, EIF3B, NAT10, MNMIP1, ACOX1, DDX50, SUPT5H, CCDC86, SNRPE, ABT1, ZNF300, MRPS23, PTCD1, POLI, DCAF1, WDR36, DCAF16, CTDSPL2, KDM3A, FBXO15, SOS1, PNISR, EOLA1, STC2, DDIT4, TULP3, EIF4A3, DDX18, PSMA6, DENND1A, EFHC1, B9D1, BMS1, NARF, RNF5, RAPGEF6, NBAS, RNF121, TFRC, ZNF292, MFAP1, TPR, AK2, LONP1, MBTD1, SLC35E1, RPL37, ERCC1, RLF, SCAF11, ASPH, WNK3, ZNF562, TOP3A, FAHD1, MIF, NQO2, IFT70A, POLG, EIF5A, KDM4C
